Source: Rummagene, which extracts columns of genes from supplementary tables. Genes are given as human symbols even where the study used another organism, and not in the table's order.

Genes (721): SYT2, ADCY4, PPP1R16A, ATP6V1C2, CPEB1, PPP1R11, PAPLN, EPOP, PYDC1, HOXD9, SP6, GATA3, KCNG3, SLC6A20, TNFRSF11A, SELENOV, EIF4E1B, OTP, LEMD1, BAHD1, FDXR, PLPP2, EHBP1, NR5A2, SLC1A2, POU3F3, HLX, AMZ1, PITPNM3, LHX5, STMN2, CBX8, NKX2-2, PROKR1, ISM2, PCGF1, CBLN1, NPTX1, PAX9, NGFR, POU3F1, ECE2, CNPY1, LHX1, SNCB, NOL3, CRLF1, PTGDR, ESRP1, RNF39, CAV3, CDK5R2, CRTAC1, IGF2, HOXA9, ICAM1, CCK, SCAMP5, KCNK12, TMEM151A, DOC2B, PAQR5, CNTFR, DPYSL2, EGR4, EBF2, NEUROG2, EBF1, CRHR1, GRIN3B, PPP2R2C, LINGO1, CITED1, FOXQ1, UTS2R, CHMP6, HOXA11, BMP3, MCOLN2, CLYBL, MSC, TMEFF2, COL2A1, SOX17, POU2F2, ABR, ESAM, ZIC1, ODAD3, TRH, BMI1, SRP68, NRN1, DNAJC22, NKX3-2, CDCP1, TFAP2A, RSPO3, CPLX4, RSRC1, KCNS3, NEURL1, NKAIN4, KDELR1, MMP9, KCNG1, NRARP, CA4, DMRT2, TRIM36, FOXI3, C2CD4B, GARIN5B, OVOL2, GATA4, B4GALNT1, GRIN1, CRHR2, THPO, EIF2B5, HMX2, F12, DLX4, CRYBA2, COL27A1, NPHS1, TBX20, VAX2, MLXIPL, RET, USH1G, SLC8A2, VGF, PTHLH, DLX6, OTX2, BAIAP3, KCNK10, MINAR1, LRRC43, MNX1, ACHE, TACR1, IDUA, CDH23, RGL3, WT1, TBX15, CELF4, VENTX, TMEM132B, FAM163A, SCAPER, NTF3, S1PR5, MYL3, TBR1, HRK, LRP1, CLDN5, ADCYAP1, DCHS2, PDGFA, MYRIP, RNF220, SIM2, FOXD3, DUOX2, MATCAP1, KCNC3, SYPL2, PAQR4, EN1, DOC2A, FGF17, APC2, NEUROD2, SOX14, SP8, TWIST1, PKMYT1, CPXM1, TUBB2B, GMDS, KCNA1, CERKL, TAC1, KIF26A, MT1A, ATP8A2, NOTO, FLI1, NR2F1, ZIC5, CLIC6, RAB11FIP4, WNT1, RPL22, DKK2, PLXNA4, RPRM, GAD1, FEZF2, PROK2, BTN1A1, FGFR3, EMILIN2, RBP7, RASGRF1, GRIN2A, LHX4, EMX2, PDGFRA, PTH1R, ANKRD34B, VSTM2B, TLX3, ELMOD1, TP73, ALX4, GFRA2, HCN2, NOC2L, MCTP1, LHX2, ZFP64, NKX1-2, MTA3, KREMEN2, FLT1, NKX2-6, ATP1A3, NHLH2, FOXL1, BEGAIN, GBX2, KANK3, SRRM3, HOXA3, PITX1, PAH, SCRT2, WNT2B, HOXA10, FLT3, CACNG4, HS6ST3, NEUROD1, SFRP2, DMRTA2, TMEM102, CDKN2A, FBXL8, FSTL4, HOXD12, ZNF653, GNAS, FIBCD1, HES2, SP5, TRIM67, NPAS3, ALX1, CYP7B1, SIX1, PCDH8, NOTUM, KLF14, HOXA5, VAT1L, AP1S1, SHISA2, NGEF, GATA2, CNGA3, PTGER3, ARID3A, SLC32A1, ATP1B2, HAND2, LEF1, EFNA2, OPLAH, POLA1, WNT3, SLC6A4, SLC26A4, SCRT1, SIX3, POU3F2, LBX2, EN2, UFSP1, FGF8, DHH, GHSR, GRM4, CDX2, HOXC11, COMP, EFHD1, HES4, CALY, ARHGEF1, GPR88, EXOC6, KLHL35, ROBO3, SHISA3, TBX3, HOXC10, FLT4, CCKBR, MT1M, KCNK9, ISLR2, HOXC9, DLL1, FOXD1, PAQR9, SOX18, DLX2, HOOK2, CASZ1, DNAI3, CYP26A1, HOXB2, CHRNB1, SCNN1G, OXTR, IHH, MSX2, PALM3, NPBWR1, ALKAL1, ONECUT1, GALR2, DRD4, SYT15, ZIC4, ALOX12B, HRH3, ACTA1, MMP25, NMNAT2, DDN, LGR5, CAMK2N2, SAMD11, GBX1, TSPAN8, GRK6, NR2E1, SSTR2, STK3, ULBP2, NPM3, TAL1, CPLX1, CFAP61, PCP4L1, FOXH1, BARX2, C11orf58, GALR1, HOXA7, CHRNA3, MSX1, HOXD3, DLL4, PFN3, STAC3, PRDM12, NPPC, ADRA2A, C1QL1, IL17REL, TRHDE, HOXB13, TFAP2C, HOXB6, C1QL4, NKD2, ARX, CYS1, TRIM72, SRCIN1, MYO3A, ISL2, NPAS1, CACNA1E, GPR158, DRGX, ZACN, NODAL, GRID1, ULBP1, INSM2, BARX1, WNT11, HOXD8, UNC5A, ROR2, EGFLAM, GLB1L3, ABCB5, ZNF511, KLHDC8A, GREM1, SHH, KCNJ4, ANAPC2, RORB, SOX2, HSD17B12, JPH4, FOXP2, SV2B, HOXB3, DLX3, FOXA1, RIPK4, CNR1, KCNH3, BARHL2, KISS1R, KCNJ12, LTBP4, LRFN2, KL, IRX4, TCF21, DPYSL4, EBF3, REEP1, RTN4RL1, ALKAL2, ESPN, PCDH17, DPYSL5, PSD, OLIG3, LVRN, C19orf25, PROX1, SP9, DDX31, LRFN5, KCTD8, SIM1, IRX5, INHBB, SCN4B, PAX7, HOXB5, ZNF512B, EOMES, LRRC26, TLX1, TBX1, DUSP9, ARHGEF7, AVPR1A, INS-IGF2, PVALB, CFAP77, FOXL2NB, MKX, COL23A1, INSM1, HOXD10, TROAP, ALOX15, SLC9A2, SLC17A7, ONECUT2, C1QL3, DMRT1, NAE1, RPP25, CHRM4, CALCB, ESR1, ATF3, CCNO, B3GNT4, SOX7, NKX2-1, SV2C, HOXA6, LRRC10B, BMP1, CNIH3, ADRB1, FNDC1, OLIG1, SYT7, LMX1B, ALDH1A2, VPS25, ZDHHC22, GAD2, UCP1, CFAP92, TTLL8, NDRG4, ONECUT3, TBX18, EFNA3, LHX6, OSTM1, TMEM163, NMU, CNNM1, MYO5B, RASL10A, SLC35D3, ADGRD2, LHX9, C14orf39, SLC30A3, CHD5, DLX1, GABBR2, VSX1, PDX1, CA7, PCDH1, GDF7, GRIN2C, GRM8, NKX2-3, ELAVL3, CACNA1G, EGR2, EMX1, FOXE1, ADCY5, MCOLN3, MEIS2, HNF4G, KIFC2, COMMD3, NKX2-5, BMP6, SLC26A5, ICAM4, EVX1, ZIC2, PWWP3A, ELFN2, HMX3, SHE, SYT10, POU4F1, PAX2, TMEM63C, TLX2, PRMT8, DUSP4, ITPKA, SHOX2, SCN5A, ERICH1, SNAPC2, KCNK13, TDRD10, CHRD, EBF4, PAK6, INPPL1, NEUROG3, MEIS1, YIF1A, SHISA7, MEIS3, RAMP2, DMRT3, RTN4RL2, OSR2, NKX2-4, FEZF1, SOX6, DLL3, SIX2, ALDH1A3, AATF, VAX1, SYNGR3, VWA5B2, ISM1, PRDM16, SPATC1, BUB3, CYP24A1, ASCL1, CYP27B1, DLGAP3, NEFL, PSMG4, VGLL2, SLC10A4, GPR153, NTNG2, CCNA1, MECOM, TMEM132E, COCH, CBX2, ARFGEF3, LRRC7, SFRP1, CHRM1, FIGLA, HS3ST1, COL15A1, HOXD13, SHMT2, TCEA2, KIT, RAX, WNK4, MAPT, ICAM5, ZFHX4, CBX4, NPR1, FOXB1, FOXB2, NEFH, GPR4, PRDM13, OSR1, STAC2, CDH22, PITX2, FAM162B, TCHH, FEV, NKX6-1, GRIK5, OVOL1, ALK, INA, HSF4, KCNA2, HBM, HOXC8, FGF9, GJA3, ESYT3, EPS8L1, HAND1, RELN, PAX3, BARHL1, FAM120B, RIPK3, FGF5, HNF1B, FIP1L1, RGMA, FOXG1, BHLHE22, BLK, WNT9B, GDPD5, WIF1, FAM184B, GABRA4, NR5A1, ERG, GRIN2D, LINGO3, CYP26B1, NR2F2, CHRND, WNT7B, SNTG2, BTNL9, SLC4A10, GALNT14, CABP1, NXPH4, CPNE5, KLRG2, GATA5, CACNB4, WNT10A, HPSE2, CALCA, INSRR, KIRREL2, MAST1, OPA3, RTBDN, HOXC12, OLIG2, DLX5, GOSR2, PAX5, HOXB9, KCNH2, MYH11, ELOVL2, GMPPA, GJB2, OTX1, DEGS2, PRDM6, FOXF2, WNT10B, SMUG1, HS3ST3B1, COL25A1, CD8A, FOXD2, CFAP65, SLITRK3, ERBB4, PDE1C
Column: srep37393-s5.xlsx-All-Unnamed_6
Caption: Supplementary Table 6

Genes (617): STAC3, TBR1, NEFH, CFAP92, ARX, EGR4, ADGRD2, KCNK9, DLX3, COL2A1, PDE1C, FOXP2, ATP6V1C2, CRTAC1, TLX3, SLC8A2, SOX6, OTX2, MMP9, NR2E1, MCTP1, PCDH1, WNK4, VSTM2B, DLX5, PROX1, FIBCD1, CRHR2, ITPKA, KIF26A, CPNE5, UFSP1, SHOX2, ADCY5, NKX2-1, SP5, HAND2, FLT1, TCHH, EN1, VSX1, CYP26B1, SHMT2, NEUROD2, ZFP64, HOXC12, ATP1A3, SOX2, KCNK13, ESRP1, PLPP2, CHMP6, ZIC5, LINGO3, MCOLN2, CFAP77, SHISA7, HOXD13, ASCL1, ALDH1A2, EBF3, PRDM6, STMN2, ZNF653, MEIS2, HS3ST3B1, FOXF2, BTNL9, RPP25, RAMP2, TDRD10, C19orf25, NOL3, NKX2-2, FGF5, GRIN3B, OTX1, POU2F2, NRN1, HOXB3, PAH, RBP7, SOX17, PPP1R16A, NPM3, HMX2, TLX1, OVOL2, C1QL1, SYT7, BARHL2, SLC30A3, EFNA4-EFNA3, PROK2, HOXD9, KLHL35, FOXA1, CFAP65, PCGF1, PRMT8, ELFN2, BUB3, ZACN, CCKBR, PLXNA4, KIRREL2, CALCA, USH1G, SRRM3, DRD4, FDXR, TRIM67, ESR1, ISLR2, MLXIPL, HOXA10, SCRT2, ROR2, ERG, LEMD1, HOXA6, RTN4RL1, NKAIN4, MSC, COL15A1, NOC2L, HMX3, EIF2B5, PFN3, PCP4L1, HOXB2, DLX6, PPP1R11, FEZF1, DMRTA2, MYO3A, GALNT14, RIPK3, NMNAT2, KIT, MT1M, HOXA5, ACHE, KCNK10, NPAS3, YIF1A, GATA3, KCNG3, SLC6A20, CITED1, HOXC11, EMX2, RTN4RL2, KANK3, GPR158, SLC32A1, NKX6-1, ULBP1, HOXC9, TMEFF2, TAL1, APC2, ULBP2, CCK, MAST1, FSTL4, CALCB, DLL1, EMILIN2, IDUA, ALDH1A3, TROAP, CBX2, ABCB5, EBF2, ZDHHC22, PAPLN, NOTO, BLK, KREMEN2, RGL3, EHBP1, FLT3, HES2, PAQR5, EXOC6, SIX2, AMZ1, CDK5R2, LHX9, CABP1, DEGS2, CHRM4, MYH11, INSM2, CPEB1, SHH, KLHDC8A, CHRD, POU3F2, RASL10A, PITX1, FOXQ1, ARHGEF7, HES4, SIM2, STAC2, DPYSL2, EGR2, SHE, DLGAP3, BMP6, TBX15, NPAS1, KCNC3, ELOVL2, ZNF511, DDN, LINGO1, CNIH3, ZIC1, JPH4, LRFN5, TLX2, CDX2, FLI1, CLYBL, BMP1, ALOX12B, PKMYT1, TCF21, FOXL1, LRP1, IRX5, DNAJC22, OLIG3, COCH, MSX2, CHRND, HPSE2, WNT11, VAX1, LRRC10B, BMP3, COMP, SYNGR3, DPYSL5, TACR1, CPLX1, HOXA7, NPR1, GAD1, HOXB6, FIP1L1, GRID1, PDX1, CAMK2N2, PAQR4, ADRA2A, RNF39, HOXA3, CCNO, MATCAP1, KCNA1, CLIC6, TBX18, KLRG2, NTNG2, ATF3, ADCY4, GABBR2, HBM, GRM8, CBX8, NODAL, PRDM13, UNC5A, HCN2, MMP25, IHH, LRFN2, EBF4, MINAR1, PSD, B4GALNT1, TMEM132E, PAX7, IL17REL, FOXH1, NKD2, FOXD1, NKX3-2, THPO, EBF1, NHLH2, BARHL1, SPATC1, MKX, FBXL8, WNT10B, ANAPC2, CYP27B1, DLX4, HAND1, CERKL, FEV, EMX1, VAX2, PPP2R2C, WNT10A, DLX1, HS6ST3, LVRN, SLC6A4, MSX1, HOXA11, GMDS, SCNN1G, GATA2, NR5A2, NRARP, TRIM36, EGFLAM, STK3, DPYSL4, DMRT3, PYDC1, GATA5, PAX3, NKX2-3, PRDM16, GRM4, CALY, NEUROD1, COL23A1, TMEM63C, PAX5, SLC35D3, MECOM, TMEM102, CLDN5, RSPO3, PCDH17, PTGER3, CACNA1G, FEZF2, SLC1A2, SSTR2, C1QL4, VPS25, KL, GDPD5, CAV3, SHISA2, SP8, GALR1, GRIN2C, ANKRD34B, ONECUT1, WNT7B, DUSP9, ICAM1, ONECUT3, BARX1, TMEM151A, CCNA1, CYP24A1, SFRP2, GRIN1, FGF17, EN2, GRIK5, GAD2, FOXB1, SP9, SRP68, GREM1, NKX1-2, FAM184B, SLC17A7, HRK, ARFGEF3, ZIC4, SCAMP5, EFHD1, COL25A1, CASZ1, RELN, ATP1B2, HOXA9, CFAP61, SOX18, VAT1L, DMRT1, DOC2B, ROBO3, HOXD10, SMUG1, GOSR2, DOC2A, MAPT, CDCP1, FNDC1, EIF4E1B, MEIS3, ERBB4, ZNF512B, MTA3, SIX3, CELF4, SYT10, OTP, GALR2, NPPC, LHX6, BAHD1, SLC4A10, CACNG4, ZFHX4, ESAM, CA4, ISM1, TRH, PSMG4, KCNH2, RNF220, PVALB, DLX2, RPRM, GRIN2D, MYRIP, GJA3, PAX2, EPS8L1, ACTA1, NPTX1, PDGFA, KDELR1, SYPL2, CNPY1, TRHDE, PTH1R, HNF4G, SCN5A, BMI1, VENTX, HOXD3, MEIS1, KCNS3, INA, HOOK2, CNTFR, GJB2, HOXB5, POLA1, TTLL8, ISL2, SNAPC2, GFRA2, COMMD3, HOXD12, KIFC2, INHBB, FGFR3, NEUROG3, HRH3, UCP1, PRDM12, S1PR5, POU3F1, RSRC1, CPLX4, FOXG1, NMU, CBX4, ESPN, NEURL1, DMRT2, LRRC43, NR2F2, HOXB13, CD8A, KCNG1, MNX1, NKX2-4, OPA3, PDGFRA, OSTM1, DRGX, KISS1R, FOXI3, MYL3, GMPPA, GATA4, F12, FOXD3, AVPR1A, OLIG2, RPL22, DLL4, GBX2, NKX2-5, LGR5, DNAI3, OPLAH, PCDH8, NAE1, ADCYAP1, NOTUM, AP1S1, ODAD3, CHRNA3, INSM1, DUSP4, CDH23, LHX2, TBX1, SCN4B, GRK6, ELAVL3, CNGA3, CHD5, NGEF, B3GNT4, CRLF1, SAMD11, SLITRK3, LEF1, PALM3, SYT15, LHX4, ZIC2, NKX2-6, OLIG1, TBX3, LRRC26, LTBP4, WT1, ONECUT2, TCEA2, EFNA2, ARHGEF1, TBX20, KCNA2, VGF, POU4F1, TP73, RAX, SFRP1, LHX5, SLC10A4, OSR1, FAM162B, SCAPER, SOX14, SLC9A2, KCNJ4, OXTR, LMX1B, ALX4, ALKAL2, ATP8A2, DLL3, MYO5B, REEP1, SP6, VWA5B2, SIX1, CRYBA2, PAQR9, ALKAL1, RASGRF1, RGMA, VGLL2, ECE2, ERICH1, DDX31, INPPL1, SV2B, KCNK12, PAX9, NXPH4, CA7, CDKN2A, RET, BAIAP3, FAM163A, HOXC10, OVOL1, GHSR, GARIN5B, C2CD4B, EVX1, NGFR, SHISA3, HOXB9, SNTG2, EOMES, GNAS, FLT4, CACNA1E, TFAP2A, PROKR1, WNT3, ARID3A, SNCB, FOXD2, RAB11FIP4, NR5A1, TSPAN8, RTBDN, LBX2, NPHS1, C11orf58, KCNJ12, KCTD8, TWIST1
Column: srep37393-s5.xlsx-All-Unnamed_7
Caption: Supplementary Table 6

Genes (221): RPP25, FIBCD1, WNT9B, GRIK5, BMP6, DPYSL2, OSR1, GATA5, GPR88, CA4, OVOL1, SOX2, FGF11, CACNA1G, BUB3, PAX9, DLL4, ALKAL2, ROR2, FGFR3, HOXA11, HOOK2, HOXD8, EBF1, HES2, PITX1, CDCP1, NR2F1, VSX1, DDN, GLB1L3, SIX2, ULBP2, SYNGR3, PPP1R14C, EMILIN2, ZIC2, WT1, CAMK2N2, KCNH2, STAC3, KCTD8, TRH, TACR1, MMP9, B3GNT4, CLDN5, SHE, PDGFRA, OVOL2, CDKN2A, SCN4B, RSPO3, FOXE1, ALDH1A2, ADRA1D, CBX2, GRID1, RSRC1, MT1A, FOXA1, LTBP4, DHH, HAPLN2, DUSP9, RIPK4, NR2F2, ISLR2, SLITRK3, RPRM, KCNK13, SHMT2, ALOX12B, TCEA2, IRX5, GATA2, NPAS1, LHX2, CBX8, FOXL2, FOXB2, ECE2, DLL3, DMRTA2, TWIST1, TFAP2A, ABCB5, OTX1, FDXR, SPON1, NRXN2, DLX4, SNTG2, ADCY4, BCL11B, VGF, CBX4, DUOXA1, MAST1, REEP1, FOXL2NB, MT1M, PAQR4, ZIC5, HAND2, SMUG1, TROAP, GRIN2D, VENTX, POLA1, RAMP2, ITPKA, PAK6, TBX2, EFNA3, STAC2, TMEM102, GREM1, DCHS2, ADCYAP1, CHRD, F12, HOXD3, COX6B2, LRFN5, MEIS2, GPR4, KLRG2, BARX2, OSTM1, MYRIP, RAB11FIP4, TLX2, RELN, PSD, OSR2, EBF2, S1PR5, MEIS3, HOXA10, MYH11, ADCY5, SNAPC2, FLT4, ESRP1, KLHL35, KIFC2, ADRA2A, EFHD1, NPR1, COL15A1, MSX1, CYS1, GALR2, PTH1R, GRIN1, FOXH1, EMX2, SOX18, C11orf58, RAPGEF4, RGS20, EN2, FOXD1, ISL2, EGFLAM, KCNC3, KANK3, SOX9, GJB2, TP73, PTGER3, NXPH4, WNT7B, TRHDE, AVPR1A, ESR1, SFRP1, MYL3, MYO5B, PDE1C, ESPN, CPXM1, HPSE2, ULBP1, NMU, TBX3, PKMYT1, THPO, SP9, JPH4, FLT1, PRSS16, SOX21, FOXF1, CABP1, TCF21, TAL1, OPLAH, ANKRD34B, ATP1B2, HOXD9, EIF2B5, MNX1, TACSTD2, FAM162B, RPL22, ERG, IGF2, FLI1, LHX6, CASZ1, GATA6, ESAM, KCNG3, NR5A2, KREMEN2, SYPL2, SALL1, LBX2, CYP27B1
Column: srep37393-s5.xlsx-All-Unnamed_9
Caption: Supplementary Table 6

Genes (219): KCTD8, ZIC2, TMEM102, FDXR, KCNC3, B3GNT4, PSD, IRX5, PDE1C, TROAP, FOXB2, ROR2, CBX2, MT1M, ISL2, RAMP2, KIFC2, FGFR3, GRIN1, EBF2, EIF2B5, TBX2, FAM162B, RELN, FOXL2NB, ADCY5, HAND2, TFAP2A, OSR1, DHH, SOX9, WT1, MYO5B, RSRC1, CBX8, PKMYT1, SMUG1, PPP1R14C, ESR1, TBX3, EMILIN2, MMP9, RGS20, ESRP1, JPH4, VSX1, CDCP1, S1PR5, GLB1L3, NXPH4, SIX2, RPRM, FGF11, KLHL35, OVOL2, NPR1, DUSP9, TCEA2, DLL4, SFRP1, OSR2, FOXL2, TWIST1, OPLAH, SHMT2, SNAPC2, CASZ1, FOXA1, NMU, OTX1, ADRA2A, MAST1, KANK3, DLX4, TCF21, MEIS2, EMX2, COX6B2, CYP27B1, PAX9, VGF, NRXN2, CAMK2N2, ECE2, MSX1, NR2F1, SLITRK3, DUOXA1, MYL3, ALKAL2, CABP1, DLL3, RPP25, FLT1, NR2F2, HOXD9, F12, IGF2, GREM1, WNT7B, HOOK2, GRID1, SALL1, SYNGR3, FOXH1, DDN, HPSE2, CPXM1, GATA5, BCL11B, TLX2, SOX21, BMP6, RIPK4, ATP1B2, BARX2, SYPL2, TRH, RAB11FIP4, BUB3, CLDN5, EN2, HOXA11, GRIN2D, LBX2, AVPR1A, LRFN5, EGFLAM, CHRD, TRHDE, FOXD1, STAC3, ERG, KREMEN2, SOX18, MEIS3, FLT4, TAL1, KCNK13, GPR4, LHX6, C11orf58, TP73, PTGER3, SP9, HOXA10, ANKRD34B, ADCY4, KLRG2, ULBP2, PITX1, FOXF1, EBF1, ADCYAP1, FIBCD1, FOXE1, RPL22, PAQR4, WNT9B, TACSTD2, MYRIP, DCHS2, VENTX, EFNA4-EFNA3, GATA2, ULBP1, HOXD8, MNX1, TACR1, CACNA1G, ABCB5, OSTM1, ITPKA, EFHD1, GJB2, MYH11, ALOX12B, GPR88, ESPN, KCNH2, GRIK5, DPYSL2, SCN4B, CBX4, ESAM, PTH1R, GALR2, RSPO3, PDGFRA, ISLR2, NPAS1, HES2, CDKN2A, POLA1, COL15A1, HAPLN2, OVOL1, NR5A2, FLI1, KCNG3, SHE, DMRTA2, CA4, ALDH1A2, PRSS16, THPO, LHX2, HOXD3, ZIC5, LTBP4, RAPGEF4, SOX2, REEP1, SNTG2, CYS1, MT1A, GATA6, ADRA1D, STAC2
Column: srep37393-s5.xlsx-All-Unnamed_10
Caption: Supplementary Table 6

Genes (151): B4GALNT1, ACTA1, TMEM102, STAC2, ROBO3, CRTAC1, HES2, NKX2-2, OVOL2, APC2, COX6B2, PTGER3, HOXD8, GDF6, SATB2, ADRA1D, GALR2, RSPO3, ABCG4, MLNR, FAM184B, HS3ST3B1, ASCL1, HOXD12, RORB, SLC6A4, FOXH1, HES5, GHSR, CLYBL, TMEM63C, ATOH1, SPON1, EXOC7, RAMP2, PANK4, ADCYAP1, SCAMP5, DLGAP3, DNAJC22, MAFB, HOXA5, MUC12, CNGA3, DHH, PPP1R11, OSTM1, CNNM1, ABR, USH1G, ICAM4, CHD5, VSX2, SYT2, OLIG2, PAPLN, WNT16, KCNK13, ACHE, DPYSL5, OLIG1, SLC1A2, ZFHX4, SOX7, FLT3, POMC, KCNH2, CDX2, B3GAT2, TRIM31, DRC5, FAM181B, SOX6, HBM, OSR2, DCHS2, CLIC6, SLITRK5, NPPC, PITX2, FGFR3, SCAPER, RPRM, ROR2, C1QL3, ODAD3, CD8A, TOX2, SNCB, ZNF512B, ADRB1, GRID1, SYT6, KCNA2, FGF9, LMO1, MT1A, PCDH8, TRIM67, NGFR, HS6ST3, ADGRB1, HOXD3, WNT1, SALL1, NEURL1, EFNA2, EBF4, TAL1, KL, TUBB2B, RET, NRXN2, GAS2L1, GATA2, PPP1R14C, NTF3, COL25A1, CYP26B1, POM121L2, C14orf39, CRLF1, TSPAN8, KANK3, OPA3, SFRP2, TCEA2, NGEF, PDE4C, ERG, IVD, FAM162B, TBX2, REEP1, DLL1, PVALB, IGSF9B, SLC32A1, HNF1B, CDCP1, EIF4E1B, LRP1, GDF7, FOXA1, HMX2, HRK, ZDHHC22, PAX5, POU3F3, LRRC26, RBP7
Column: srep37393-s5.xlsx-All-Unnamed_11
Caption: Supplementary Table 6

Genes (656): ADRA2A, INA, PKMYT1, KL, RBM20, EXOC6, TRIM72, SCRT1, RGS20, INHBB, HOXD8, CALCB, GABBR2, SSTR2, CLDN5, HOXC5, TDRD10, PAX3, EBF1, KIRREL2, BEND4, TLX1, MATCAP1, SLC8A2, SLITRK5, RGL3, EN2, HOXC9, FAM163A, GATA5, GPR4, ABR, HOXA11, GRIN3B, RSRC1, ACTA1, ADRA1D, TLX3, HBM, EFNA2, FOXH1, KCNK13, LRRC26, COL2A1, SLC35D3, TBR1, SFRP5, TROAP, NR2F1, OLIG2, MCOLN2, RSPO3, CLIC6, KISS1R, MAFB, DMRTA2, B4GALNT1, NDRG4, TACSTD2, SLC9A2, SLC4A11, MLXIPL, POMC, CLYBL, TBX18, BARHL2, LRFN5, F12, B3GAT2, EFHD1, RPRM, NKD2, ASCL1, AP1S1, ICAM5, ATP1B2, OTX2, OXTR, CYP27B1, HOXA5, STMN2, SRCIN1, CFAP92, GDNF, STK3, NPPC, DUSP4, CITED1, CDH23, HOXB8, HRH3, ARHGEF7, LGR5, TWIST1, NKX3-2, CNR1, C1QL4, LBX2, DKK2, TCHH, PDE1C, SLC6A20, CHRM4, NKX2-5, CRLF1, PAPLN, NEFL, SRRM3, INPPL1, PANK4, FGF9, HAND1, NRARP, SLC9A3, FNDC1, B3GNT4, PSMG4, SIX3, GRM8, TMEM63C, FOXA1, NPM3, TSPAN8, DLX5, WNT1, MSC, MAFA, CAMK2N2, NEFH, EPHA6, HRK, LEMD1, SALL1, PHOX2A, DLX2, ESR1, LGI3, ERICH1, CD8A, HOXD9, LHX4, PRDM13, LHX5, HS3ST1, CYP26A1, LEF1, BMP4, SLC6A4, PTGER3, DBX1, FGF19, GSC, EGFLAM, NTF3, CNNM1, TAL1, DCHS2, CD70, EPOP, USH1G, LRRC10B, ZIC5, TBX3, HOXB4, DUOXA2, CHMP6, PCDH1, SCN4B, SIX2, NR5A2, VAX2, PTGDR, TRIM67, WT1, AMZ1, WNT11, CALCA, ABCG4, LTBP4, GREM1, FOXI3, MAPT, LHX1, TMEFF2, TCF21, MEGF11, TRIM36, HOXC12, BLK, SLC17A7, ALX1, NKX2-8, RAPGEF4, TMEM102, TAFA2, ICAM4, NEFM, DLL1, EGR4, WNT2B, POU3F3, COCH, NR1H2, SCAMP5, PNMA2, RCN1, PAK6, DLL3, PVALB, SP9, FDXR, CCNO, WNT16, MMP9, DOC2A, GOSR2, GHSR, NKX6-1, KDELR1, DHH, CNPY1, ARID3A, ISM2, SHOX2, SHISA2, HSD17B12, NR5A1, GSX1, CPNE5, GRM4, TFAP2C, POM121L2, COL23A1, FEV, KIFC2, ZDHHC22, PITX1, ABCB5, SLITRK3, SHH, CYP26B1, GRIK5, CHRND, ULBP1, RFX4, GDPD5, HTR1B, CACNG4, IRF4, SHMT2, COL27A1, FOXL2NB, TCEA2, FAM162B, NAE1, WNT3A, TBX15, KCNG1, FGF8, NRXN2, ZFHX4, CBX8, NRN1, IRX4, PRDM6, SYT7, BARX2, OTOP2, LBX1, SNTG2, GDF6, RAMP2, GABRB1, DLX6, SYPL2, GABRA4, CBX2, FOXD2, VSX2, BAHD1, IGF2, ZFP64, NOTO, KCTD8, SHE, CASZ1, FLT1, PDGFRA, ELMOD1, PAX2, GRIN2A, RPL22, KLHL35, CNIH3, EXOC7, CPEB1, CACNA1E, NTNG2, EMX1, RELN, IGSF9B, MSX1, ICAM1, FLI1, BMI1, VAT1L, NGFR, TMEM151A, ERG, ESPN, ULBP2, COXFA4L2, FOXG1, ODAD3, ATP8A2, COMP, OCA2, MMP25, HOXC6, COL25A1, ALKAL1, ALK, TNFRSF11A, S1PR5, CALY, FIP1L1, DUSP9, GATA2, MINAR1, SP8, ALDH1A3, OSR2, C1QL3, KCNH2, HES5, TLX2, ADGRB1, CROCC, ALDH1A2, COL15A1, HSF4, PPP1R14C, GAS2L1, KLRG2, PDE4C, ARID3C, BUB3, WIF1, SOX18, HOXD12, NKX2-1, EIF2B5, HOXD3, NOC2L, NXPH4, PAQR4, DDX31, NPAS3, SFTPC, OSR1, AMN, SNCB, CCNA1, GPR12, NOL3, RIPK3, UCP1, FGFR3, RGMA, HOXC11, POU2F2, PROX1, FOXF2, OLIG1, TBX20, RAX, SP6, FGF11, CPXM1, CACNG8, LRRC7, ATOH1, BTNL9, CDKN2A, TMEM59L, LTK, SCNN1G, AATF, NMU, TRIM31, FAM120B, ELOVL2, PPP1R11, UNCX, DLX3, SYT2, HOXB9, RNF39, TBXT, TMEM200C, MT1A, TBX4, NKAIN4, MUC12, PITX2, SCAPER, FOXC1, NEUROG2, GALR2, ELFN2, DRC5, KCNA1, SATB2, HPSE2, ERBB4, SP5, VENTX, WNT3, PLPP2, GNAS, CHD5, BMP3, MYO5B, MSX2, MT1M, FGF17, GDF7, RBP7, FOXF1, POLA1, HES4, OVOL2, INSRR, HNF4G, UNC5A, TUBB2B, KCNA2, ISM1, EVX2, CBX4, PITPNM3, FOXP2, PAX5, FOXC2, MEIS2, KCNS3, LRAT, MLNR, RORB, HS6ST3, PDX1, HOXC10, CA4, HOXA10, PRDM12, SLC4A10, TFAP2A, SIX1, FEZF1, FIBCD1, NEURL1, FOXQ1, PROKR1, RET, DNER, SFRP1, PAH, LRRC43, ITPKA, OTP, HOXA9, LINGO1, GAD1, KCNH3, GATA4, MYH11, TOX2, HES2, CFAP65, DMRT1, ADCYAP1, CHRNA3, EPS8L1, IVD, SIM2, MEIS1, PALM3, BMP6, SLC10A4, PCP4L1, DPYSL5, WNT7B, DNAJC22, ZBTB7C, ANK1, SLC32A1, KIT, CYS1, PTH1R, SYT10, KCNK12, ALKAL2, CNTFR, GARIN5B, APC2, DLGAP3, SOX9, RPRML, EBF4, SRP68, REEP1, UFSP1, GPR88, INS-IGF2, CAV3, KCNC3, EN1, DLX4, PCGF1, ACHE, DDN, HMX2, HOXB5, STAC2, LVRN, PAX7, NKX2-2, C11orf58, PAX9, OPA3, GJA3, SYT15, CYP24A1, CPLX1, PSD, ADRB1, SOX14, CDX2, SV2B, HLX, ROBO3, NODAL, ONECUT2, GRIN2D, GBX2, NKX2-3, HAND2, TACR1, NPTX1, RASGRF1, LRP1, HOXD1, ZNF536, C14orf39, SOX21, HOXB3, JPH4, CRTAC1, NTN1, ADCY5, CRYBA2, VAX1, NGEF, SOX6, HOXB13, POU3F2, HS3ST3B1, MNX1, CDC37, ONECUT1, DMRT3, NHLH2, SOX2, SFRP2, C1QL1, RNF220, KCNK9, IDUA, TBX2, KCNK10, BDNF, COX6B2, SYT6, EIF4E1B, GMDS, CBLN1, KANK3, EVX1, FOXD1, NR2E1, ZNF511, PPP2R2C, ROR2, ATP6V1C2, C2CD4B, KCNK3, CA7, POU4F1, TMEM151B, TMEM132B, TBX1, TRHDE, OSTM1, CELF4, MCOLN3, TP73, ZNF512B, HOXA3, RPP25, KCNG3, RTN4RL2, ECE2, GRID1, FAM184B, CNGA3, ARHGEF1, SOX17, ZIC2, IRX5, VGF, FBXL8, MEIS3, FOXD3, FSTL4, GALR1, EFNA3, FOXL2, BTN1A1, LMO1, PCDH17, KREMEN2, BCL11B, SLC1A2, PDE4A, HOXB6, ZNF653, PRKCG, NOTUM, PRPH, ONECUT3, OTX1, FAM181B, CDCP1, DLL4, ELAVL3, GFRA2, PCDH8, NPR1, PAQR5, SHISA3, DPYSL2, BARX1, FLT3, ARFGEF3, YIF1A, LRP2
Column: srep37393-s5.xlsx-All-Unnamed_12
Caption: Supplementary Table 6

Genes (501): ALK, SIX3, DLX5, CBLN1, SNTG2, PCGF1, ARHGEF7, ECE2, SHOX2, PROKR1, PRDM12, GALR1, PITX1, DMRT3, HOXA9, LRRC7, C2CD4B, POU2F2, GRM8, GJA3, BAHD1, VGF, ELMOD1, IGF2, DUSP9, PCP4L1, PDE4A, NEFH, ISM2, NKX3-2, MAPT, MYO5B, EPHA6, PRKCG, OTX2, PDX1, CCNO, KISS1R, RPP25, HES4, INS-IGF2, GPR88, SYT15, IRF4, MYH11, CAV3, RGS20, NTNG2, NKX2-5, NDRG4, DLX4, ALKAL2, CPEB1, PAQR5, CALCB, SP5, HLX, FGF19, SRRM3, VAX2, INHBB, SP6, SHE, FGF8, ICAM5, FOXL2, SLC9A2, PCDH17, DLL3, INSRR, IRX4, RSRC1, HOXB13, WIF1, CRYBA2, SFTPC, EN2, LEF1, HOXA3, TBX20, SOX17, HOXC9, HOXB6, HOXB3, LRRC43, LHX5, VAT1L, TMEFF2, COL2A1, MMP25, HS3ST1, FOXC1, OTX1, CITED1, SOX21, GRIK5, RCN1, LRFN5, PRDM13, PALM3, GRM4, ELOVL2, GOSR2, NHLH2, PNMA2, OXTR, HOXC12, DDX31, UCP1, NKX2-1, TBX3, CNTFR, NOC2L, LRRC10B, DPYSL2, GATA5, WNT3A, GRIN3B, CBX8, BEND4, ZIC2, OTOP2, CDKN2A, CHRM4, TDRD10, GPR4, SIX1, OCA2, RASGRF1, GABRB1, EFNA4-EFNA3, ARFGEF3, BMP4, TBX15, COCH, VENTX, CBX2, TLX1, LEMD1, FEV, FAM163A, SLC4A10, NR2E1, CROCC, PDE1C, UNC5A, NPTX1, SYT10, HRH3, ONECUT3, UNCX, LRP2, COXFA4L2, CFAP65, CHMP6, ULBP2, ZNF536, TACR1, DDN, PCDH1, LGI3, C11orf58, MSX1, PKMYT1, SLC8A2, SOX14, HPSE2, TBR1, MMP9, EGFLAM, RELN, NMU, SLC10A4, CYP27B1, NODAL, GDPD5, SYT7, BUB3, HTR1B, MSC, FOXF2, WNT2B, EGR4, CAMK2N2, FLT1, TBX1, FLI1, GABBR2, CHRNA3, SIM2, HOXC5, PSD, RAX, RBM20, SHISA2, CNR1, COMP, WT1, FOXL2NB, FOXQ1, NXPH4, FOXD3, TFAP2C, PRDM6, RGMA, NKX2-3, SHISA3, PTGDR, TBX18, HOXB9, CACNG4, LBX1, CDH23, KIRREL2, DUSP4, DLX2, RNF220, HSD17B12, PDGFRA, RNF39, DLL4, JPH4, ARHGEF1, KCTD8, FBXL8, CD70, SHMT2, SCN4B, ARID3C, HOXA10, ALKAL1, GMDS, SYPL2, TRIM72, POLA1, LBX2, C1QL1, KDELR1, SLC17A7, HOXD1, FEZF1, DOC2A, PAQR4, CACNA1E, HOXD9, GSC, SOX2, HOXC11, WNT7B, HSF4, BCL11B, MEGF11, FOXF1, SLC6A20, DMRT1, PRPH, PTH1R, CASZ1, CALCA, GBX2, TWIST1, TCHH, MEIS1, WNT3, FOXC2, BARHL2, FOXG1, KCNS3, GATA4, ONECUT1, KCNG3, FOXP2, COL15A1, GFRA2, KCNA1, RIPK3, SRP68, NOTO, TP73, PAX3, HOXB4, KCNK10, GREM1, SFRP5, NPAS3, FOXI3, COL23A1, NR2F1, F12, COL27A1, OSR1, NEUROG2, MATCAP1, PITPNM3, ESPN, ZNF511, SHH, CACNG8, ABCB5, NKD2, MCOLN3, DUOXA2, NR5A2, STMN2, RAPGEF4, BDNF, ERBB4, BTNL9, MINAR1, MT1M, DKK2, SOX9, KIT, NOL3, VAX1, CPXM1, GDNF, ITPKA, EMX1, KCNG1, NR1H2, NKX6-1, GPR12, CA7, MLXIPL, FOXD1, LHX4, TBX4, EBF1, AP1S1, HOXA11, HNF4G, AMN, POU4F1, DNER, INA, BARX1, TNFRSF11A, BMI1, TLX3, FAM120B, CALY, RGL3, CA4, LTK, ERICH1, KREMEN2, SIX2, PPP2R2C, TACSTD2, KCNK12, S1PR5, KCNC3, GARIN5B, TRHDE, SLC9A3, TMEM151B, GRIN2D, MSX2, NPM3, SV2B, B3GNT4, NAE1, DMRTA2, TROAP, PAX2, GSX1, RPRML, TCF21, CNIH3, PAX9, ATP1B2, BLK, KCNK3, SSTR2, PLPP2, CNPY1, SP8, ADRA2A, DLX6, CBX4, NOTUM, ANK1, CLDN5, DLX3, OTP, C1QL4, NPR1, NTN1, NKAIN4, INPPL1, ESR1, FGF17, FIBCD1, GAD1, NRARP, EFHD1, ALDH1A2, NKX2-8, EVX1, FGF11, ZFP64, TFAP2A, ATP6V1C2, HOXB8, EPS8L1, EVX2, KLRG2, CYS1, CYP24A1, RFX4, TBXT, LINGO1, ELFN2, MEIS3, CPNE5, SFRP1, CYP26A1, FSTL4, FOXD2, TMEM59L, SP9, CELF4, TAFA2, ADCY5, ZIC5, CHRND, ISM1, RPL22, FIP1L1, RTN4RL2, KCNH3, NR5A1, WNT11, NEFM, IDUA, ONECUT2, MAFA, PAX7, GRIN2A, KIFC2, TMEM151A, PHOX2A, SLC4A11, HOXB5, HOXC10, MCOLN2, CFAP92, ELAVL3, ATP8A2, UFSP1, PAH, MEIS2, ICAM1, CPLX1, BMP3, LVRN, SLITRK3, PROX1, EN1, ZBTB7C, EXOC6, BTN1A1, ALX1, TRIM36, KCNK9, NRN1, PSMG4, BARX2, POU3F2, ULBP1, FNDC1, STK3, EIF2B5, HOXC6, CDC37, ALDH1A3, LRAT, YIF1A, BMP6, TMEM200C, KLHL35, DBX1, SCNN1G, ARID3A, LGR5, FDXR, AMZ1, GABRA4, LTBP4, TLX2, HAND1, ZNF653, TMEM132B, SLC35D3, IRX5, MNX1, GNAS, SOX18, HAND2, CCNA1
Column: srep37393-s5.xlsx-All-Unnamed_13
Caption: Supplementary Table 6

Genes (7): EBF2, VENTX, CASZ1, TDRD10, FAM163A, GABRB2, BMP3
Column: srep37393-s5.xlsx-All-Unnamed_14
Caption: Supplementary Table 6

Genes (414): COL27A1, ELAVL3, TLX1, DNER, CNTFR, HAND2, COCH, CDCP1, DLX1, CRTAC1, ARHGEF25, KCNG3, TBX3, KREMEN2, ALKAL2, GPR153, POMC, F12, CDKN2A, RELN, MMP25, BDNF, LHX8, MEIS2, PRPH, HOXC10, TAL1, GREM1, RPRM, ZFP64, TMEM151A, SLC8A2, TROAP, SLC17A7, FEZF1, POU4F1, ONECUT1, ESAM, ADRB1, GAD1, VAX2, TMEM102, ZAR1, AATF, EGR4, CASZ1, SP8, CERKL, KANK3, CYS1, GRIN2D, PITPNM3, CLDN5, CBX4, HSD17B12, LHX2, ESPN, PSD, DLX6, VENTX, RPP25, NOTUM, HOXC9, OSR2, CACNB4, AVPR1A, LVRN, CCKBR, DMRT3, DOC2A, GDF7, SIX2, OXTR, KIFC2, GRM4, CHRNB1, STAC3, HTR1B, TMEM59L, SCAPER, CAMK2N2, SCN4B, CHRM4, SYT15, FOXD2, BTN1A1, PALM3, ATP1B2, HOXC8, PTGER3, SOX17, KCNK3, FIBCD1, CCNA1, FOXP2, NKD2, SLC4A11, PPP1R1B, B3GAT2, SLC22A31, NAE1, DLX5, TTC6, COL25A1, TAFA2, PKMYT1, DLX4, STMN2, TBX4, ZIC5, ALX1, PAQR5, NTN1, GLB1L3, SLC26A5, KCNH2, RORB, LEF1, PAQR4, PAH, MLXIPL, KISS1R, WNK4, NOC2L, RSRC1, ACHE, COX6B2, SLITRK3, CHRNA3, HOXD13, PLXNA4, POU3F3, HOXB8, PRDM16, OTP, SLITRK5, SSTR2, MYH11, SNCB, SOX21, TACR1, WNT10A, EN1, GATA5, HOXB9, POLA1, GPR158, FGF5, HES4, RGS20, GABRB2, SIX3, MSC, EFNA3, SHISA3, CBX2, VAT1L, C1QL4, SLC9A3, SHMT2, KCNJ4, CPEB1, FOXL2NB, LMX1B, NR2F1, ERFE, PDE4C, MYRIP, TBR1, ATP1A3, CD70, KCNS3, RTN4RL2, BARHL2, NR5A1, RBM20, WNT3, ADRA2A, GJA3, MMP9, ALX4, SLC26A4, ARID3C, HES2, HOXD9, TRIM72, EBF2, OTX2, ATOH1, GATA6, CELF4, ERG, NPR1, ZIC2, CDH23, EBF1, GRIN3B, TAC1, HOXA7, GRIK5, INSRR, ALOX15, NEFH, FOXB1, FAM163A, CFAP92, BMP1, KCNC3, CDC37, GARIN5B, VPS25, HOXB6, ITPKA, RGL3, CNR1, DLX2, KCNK13, CNGA3, HOXC6, LRP2, EN2, NKX2-3, SLC9A2, MUC12, KLHDC8A, HOXD10, LGR5, ADCY5, GATA3, CYP26A1, PLEKHD1, LHX1, HCN2, RET, HOXA9, WNT11, SLC30A3, TRIM36, ICAM5, HOXC12, OTX1, LRRC7, CA7, ADCYAP1, ADGRD2, TBX1, S1PR5, HOXA10, PRDM6, ATP8A2, HOXA6, B3GNT4, TFAP2A, KL, BEGAIN, FSTL4, FOXD1, IDUA, IVD, GDPD5, RASGRF1, ZNF511, PPP1R14C, TWIST1, ALK, GRK6, LRRC26, UNC5A, TCHH, ANKRD34B, SLC1A2, BCL11B, FOXC2, NEUROG2, MYL3, HOXA11, NPM3, MT1M, HPSE2, RSPO3, IGSF9B, FOXL1, PRSS56, CABP1, DMRT2, PLPP2, NRARP, BMP3, FOXH1, LHX9, COL2A1, ATP6V1C2, NPBWR1, ULBP2, SYT10, RBP7, HOXB7, GFRA2, BARX1, LTBP4, DMRTA2, RCN1, EMX1, NKX1-2, KCNA2, ERBB4, HOXD12, ISL2, CBX8, WRAP73, MAPT, ALDH1A2, PDE4A, HOXD8, MECOM, C11orf96, EFNA2, EPOP, SOX14, SNTG2, GPR12, GSC, ELFN2, MEIS1, EVX1, FOXE1, CDX2, PTH1R, HRK, ZNF536, GBX2, FGF8, KIT, SATB2, UFSP1, FGFR3, ISM2, WNT7B, CYP27B1, PDE1C, SRRM3, FOXL2, OSR1, NKX6-1, VAX1, HOXC11, SYPL2, ONECUT2, B4GALNT1, FGF19, ARHGEF1, HOXB13, HOXD11, U2SURP, TP73, AP1S1, RAPGEF4, FOXF1, ADCY4, PRDM12, PDGFRA, GALR1, REEP1, YIF1A, GRIN2A, CHD5, RNF220, ARID3A, HBM, ROR2, CYP26B1, ECE2, HOXB5, HS6ST3, KDELR1, HOXA13, FGF11, PCGF1, COL15A1, MT1A, PAX2, NXPH4, TCF21, DLL3, C1QL3, TDRD10, SV2C, CLIC6, KCTD8, GPR88, ULBP1, SCNN1G, STK3, PHOX2A, LRP1, TBX15, CALY, ICAM1, NPTX1, CHRD, ELMOD1, PTHLH, KCNK9, BUB3, NR2F2, DUSP9, FOXF2, SPON1, NPAS3, DDX31, SHE, LRFN5, SIX1, SHOX2
Column: srep37393-s5.xlsx-All-Unnamed_15
Caption: Supplementary Table 6

Genes (402): STK3, LEF1, FOXD1, OTX1, RELN, CPEB1, VAX2, CACNB4, KLHDC8A, SLC8A2, GRIN3B, HOXC12, TACR1, NRARP, MLXIPL, TAC1, HBM, KCNC3, KIT, PTH1R, SHOX2, CRTAC1, CD70, PSD, SHMT2, HOXA13, KCNA2, RASGRF1, TCF21, HES4, SLC22A31, C11orf96, DMRTA2, LRP1, SV2C, TBX15, ADCYAP1, OSR1, ONECUT1, TMEM59L, COL15A1, SATB2, CLDN5, KANK3, PPP1R1B, NOC2L, DLX5, ALOX15, SNTG2, MMP9, MMP25, DNER, BDNF, CYP26B1, KCNK9, HOXB7, PDGFRA, FGF5, PDE1C, WNT10A, NPR1, SCAPER, SP8, CYS1, WRAP73, OSR2, B3GAT2, ZIC2, PHOX2A, HOXA6, RET, FOXH1, TBR1, RPP25, SOX21, ATP6V1C2, GDPD5, RSRC1, EGR4, GPR153, COCH, FOXB1, SLC9A3, PAX2, LRRC26, CYP27B1, ADRA2A, RGL3, TFAP2A, NPM3, EMX1, PRDM16, FGFR3, ALX4, VAT1L, TBX4, SIX3, PALM3, SIX1, FOXL1, GRIK5, SCNN1G, PLPP2, HOXC6, STAC3, PRDM12, EN2, LHX2, GSC, POU3F3, LHX9, HES2, CHD5, TWIST1, BEGAIN, KCNS3, GALR1, ELAVL3, COL27A1, CDCP1, SYT15, MT1M, PDE4A, RTN4RL2, TRIM36, HOXB13, GATA5, REEP1, VAX1, RGS20, DOC2A, TAFA2, EFNA4-EFNA3, KCNG3, CALY, FOXL2NB, B3GNT4, MYRIP, KCNJ4, KREMEN2, SLC26A5, PTGER3, PLXNA4, KCNK13, ELFN2, SLC1A2, ADGRD2, BARX1, LHX8, ALDH1A2, NOTUM, UFSP1, GBX2, MUC12, GATA3, WNT7B, GPR88, POLA1, CCKBR, COL25A1, ESAM, PKMYT1, TCHH, ULBP1, STMN2, HCN2, CHRNA3, GRIN2D, ATOH1, UNC5A, HOXC11, ADCY4, DMRT3, FOXL2, CYP26A1, PAH, GDF7, ELMOD1, PAQR5, MAPT, SLITRK3, POMC, EBF1, EFNA2, TAL1, NKX6-1, TLX1, HOXB5, ACHE, MEIS2, RBM20, DLX6, SOX14, HSD17B12, C1QL3, NR5A1, CDX2, ARHGEF1, ANKRD34B, DUSP9, ISL2, FOXP2, SLC4A11, GREM1, BCL11B, SLC17A7, SYT10, CDC37, PCGF1, IDUA, LMX1B, ESPN, NKX1-2, ERG, GJA3, NEFH, SHISA3, TMEM102, PLEKHD1, CNTFR, CBX2, CDKN2A, GAD1, ZNF511, TP73, YIF1A, CDH23, ALK, ARID3A, VPS25, HPSE2, NR2F1, HOXA11, INSRR, CABP1, ZFP64, ZAR1, MT1A, DLL3, WNT11, SNCB, ADRB1, FGF8, HOXC9, DLX2, ALX1, HOXA7, BTN1A1, ITPKA, COL2A1, LRP2, CA7, SOX17, SLC9A2, SLC26A4, CNR1, FIBCD1, C1QL4, GFRA2, GPR12, OTP, GLB1L3, FSTL4, IVD, CCNA1, ATP1A3, NPAS3, GRK6, KISS1R, F12, EVX1, HTR1B, LGR5, POU4F1, PRSS56, TRIM72, NEUROG2, HAND2, ATP8A2, U2SURP, NPTX1, RBP7, ZNF536, NKD2, HS6ST3, ADCY5, OTX2, ALKAL2, HOXD11, ARHGEF25, IGSF9B, CLIC6, FGF11, SHE, DLX4, PDE4C, PPP1R14C, MECOM, CNGA3, HOXD10, GPR158, SYPL2, WNK4, HOXD12, HRK, SRRM3, HOXB9, NKX2-3, FOXE1, KCNK3, SLC30A3, MEIS1, B4GALNT1, FEZF1, OXTR, HOXC10, AVPR1A, S1PR5, LTBP4, CHRNB1, SCN4B, LRFN5, ICAM5, RAPGEF4, CERKL, GRM4, RORB, CBX8, RSPO3, ECE2, RPRM, KCTD8, COX6B2, PAQR4, FGF19, EN1, SSTR2, NR2F2, HOXB8, PITPNM3, SLITRK5, HOXD13, MYH11, AP1S1, BARHL2, HOXB6, TTC6, ISM2, KCNH2, ERFE, FOXF1, CBX4, FOXC2, HOXD9, ICAM1, BUB3, CHRM4, TBX1, TROAP, HOXA9, GRIN2A, BMP1, MYL3, CAMK2N2, ULBP2, PRPH, KDELR1, NTN1, DMRT2, PTHLH, RNF220, PRDM6, DLX1, GARIN5B, RCN1, GATA6, KIFC2, MSC, ERBB4, NAE1, ZIC5, CFAP92, TMEM151A, SIX2, HOXD8, ONECUT2, ATP1B2, NXPH4, LRRC7, ROR2, ARID3C, FOXD2, WNT3, CHRD, TBX3, FOXF2, LVRN, DDX31, CELF4, HOXC8, KL, HOXA10
Column: srep37393-s5.xlsx-All-Unnamed_16
Caption: Supplementary Table 6

Paper: PMC5120258 (part 2 of 11)
